Paper: PMC3475085
Gene lists read by software from the paper's tables and supplementary files (Rummagene). Names were converted to human gene symbols, whatever the organism studied; row order is not kept.

Column: 1756-0500-5-401-S1.doc-0-GeneSymbol
Caption: FActor-β Signaling, [CCR5 Signaling in Macrophages], [CD28 Signaling in T Helper Cells] (Additional file **1**)  Additional file 1Table S1. Gene expression levels by intracellular signalling pathway of genes relatively down-regulated in the ICU group, based upon IPA results. FC: fold change of gene expression values in the ICU / non ICU group  Click here for file
Genes (28): PRKD3, MAPK8, CD8A, KLRK1, TXK, SH2D1A, BCL10, CD28, RASGRP1, PIK3C2B, PRKCH, CTLA4, SMAD3, PIK3C2A, MALT1, KLRC1, RRAS2, CD247, PPP3CC, VAV2, KIR2DL2, KLRC3, AKT3, KLRD1, KLRB1, ITK, CD3E, SH2D1B

Column: 1756-0500-5-401.nxml--Immune_Response
Caption: (Table 2), [severe acute respiratory syndrome], [respiratory infection] (Table 3) and [inflammatory response] (Table **4**)  Gene expression levels by biological function of genes relatively up-regulated in the ICU group, based upon IPA resultsIPA p-Value: 5,70E-07GeneSymbolLCN2LTFELANEBPIINHBAHPPRTN3AZU1CTSGMPOCEBPEAPPRNASE2DEFA3MPP1RAP1GAPFCARAPCSMEFVGNAO1ELNMGLLVEGFAGRK6MAP2K3POMCCYBAPRDX5MUC1UNC13DSBDS
Genes (29): CYBA, BLOC1S3, DEFA3, RNASE2, GFI1B, LTF, CEBPE, CD24, ELANE, BAD, MPP1, MPO, HP, GAST, CEACAM8, BPI, PGLYRP1, AZU1, RAP1GAP, PRTN3, PRDX5, RETN, APP, LCN2, PGF, CHIT1, INHBA, CTSG, STK11

Column: 1756-0500-5-401.nxml--Unnamed_3
Genes (28): GNAO1, VEGFA, CAPG, GRK6, GABARAPL2, GBA1, APCS, FCAR, MAGEA3, POMC, SBDS, C8G, PAX6, TIMP1, ELN, LAIR1, UNC13D, ITGAX, MGLL, AKT2, MEFV, ABCA7, KSR1, CTSD, S100A12, MUC1, PYDC1, MAP2K3

Column: 1756-0500-5-401.nxml--Severe_acute_respiratory_syndrome_Infection_of_respiratory_tract
Genes (21): PGLYRP1, LTF, H1-2, CEBPE, TIMP1, DEFA3, TCN1, PDXK, CEACAM8, HP, GAPDH, LCN2, STXBP2, CD24, H2AC6, RAB13, S100A12, RNASE2, APCS, TUBB4B, BPI

Column: 1756-0500-5-401.nxml--Inflammatory_response; 1756-0500-5-401.pdf-4-Unnamed_0
Genes (31): HP, PRDX5, RNASE2, LTF, FCAR, APCS, MAP2K3, BPI, CEBPE, LCN2, PRTN3, DEFA3, APP, CYBA, GRK6, INHBA, POMC, MGLL, MUC1, MPP1, MPO, MEFV, VEGFA, ELANE, GNAO1, UNC13D, SBDS, ELN, CTSG, RAP1GAP, AZU1

Column: 1756-0500-5-401-S2.doc-0-GeneSymbol
Caption: immune response against pathogens: [Natural Killer Cell Signaling], [T Cell Receptor Signaling], [Regulation of IL-**2**]  Additional file 2Table S2. Gene expression levels by intracellular signalling pathway of genes relatively down-regulated in the ICU group, based upon IPA results. FC: fold change of gene expression values in the ICU / non ICU group  Click here for file
Genes (21): SMURF1, CD247, PIK3C2B, CD28, MALT1, MAPK8, BMPR2, SMAD3, RRAS2, ACVR2B, PPP3CC, AKT3, RUNX3, BCL2, CTLA4, CD3E, BMPR1A, ITK, BCL10, PIK3C2A, PIAS4
